Paper: PMC11802276
Source: Rummagene, which extracts columns of genes from supplementary tables. Genes are given as human symbols even where the study used another organism, and not in the table's order.

Column: BRB3-15-e70279.nxml-TABLE_3-gene
Genes (14): SCN8A, SCN1A, STXBP1, CDKL5, KCNB1, PIK3CA, TRRAP, GNAO1, SHANK3, PACS1, DEPDC5, PTEN, GABRB3, KCNQ2
